Paper: PMC7863998
Source: Rummagene, which extracts columns of genes from supplementary tables. Genes are given as human symbols even where the study used another organism, and not in the table's order.

Column: wellcomeopenres-6-18147.nxml--GENE
Caption: ( Teo et al., 2014) to determine fold enrichment scores ( Table 1 and **Table 2**)  Enrichment of Condensin II and SWI/SNF subunits in immunoprecipitations using B276 on non-crosslinked nuclear lysateSMC4ARID1ASMARCC1SMARCA4ARID1BPBRM1SMC2NCAPH2SMARCA2NCAPD3NCAPG2SMARCE1SMARCC2SMARCD2SMARCD1ACTL6AARID2DPF2SMARCB1SMARCD3BRD7
Genes (21): PBRM1, ARID1B, ACTL6A, SMC2, SMARCE1, SMC4, SMARCB1, ARID2, SMARCD3, NCAPH2, BRD7, SMARCC2, SMARCA2, SMARCD2, SMARCA4, NCAPD3, NCAPG2, DPF2, ARID1A, SMARCC1, SMARCD1
